Paper: PMC4071642
Source: Rummagene, which extracts columns of genes from supplementary tables. Genes are given as human symbols even where the study used another organism, and not in the table's order.

Column: DataSheet_1.XLS-Tabelle1-Gene_Name
Caption: Primer XS  Click here for additional data file
Genes (10): ELF5 ESR1 HSPA8 KRT14 KRT18 KRT6A LALBA MKI67 PGR PROM1
